Paper: PMC10045251
Source: Rummagene, which extracts columns of genes from supplementary tables. Genes are given as human symbols even where the study used another organism, and not in the table's order.

Column: 12967_2023_3896_MOESM1_ESM.docx-0-HIF-1a
Caption: China according to the manufacturer’s instructions. RT-qPCR were prepared with sequence-specific primers (Additional file **1**)  Additional file 1: Table S1. Primer sets used in this study. Table S2. Gene sequences for lentiviral transfection
Genes (13): CD163 GGPS1 HMGCS1 IL6 SLC2A1 GAPDH TNF FNTB VEGFA IL10 MRC1 CCL22 HMGCR
